Paper: PMC11531554
Gene lists read by software from the paper's tables and supplementary files (Rummagene). Names were converted to human gene symbols, whatever the organism studied; row order is not kept.

Column: 41467_2024_53750_MOESM6_ESM.xlsx-Figure_s1k-Unnamed_0
Genes (6): CD36 CFD FABP4 LIPE LPL PNPLA2
